Paper: PMC11006774
Source: Rummagene, which extracts columns of genes from supplementary tables. Genes are given as human symbols even where the study used another organism, and not in the table's order.

Column: 10238_2024_1332_MOESM4_ESM.pdf-0-Gene_Name; 10238_2024_1332_MOESM4_ESM.pdf-0-EnsemblGeneID
Genes (61): CCDC181, TMEM168, GEM, CAMK1D, SLC39A8, MAP3K6, GLB1L, PSCA, HAT1, NCKAP5L, PARM1, CDON, PDPN, FADS1, GATA2, GLI3, CCL23, NFATC1, KLHL6, TESPA1, NR4A3, ZC3H7A, SIRT1, IFI44L, RASA3, MRPS9, CCR4, CENPF, TFF1, CILP, MEDAG, SPON1, AUTS2, MMP19, EGR2, ACOT11, RYR2, SUGCT, DCTN1, EGR3, MECR, ADRB1, SCN2A, GNB4, APOD, BRINP2, EOMES, TRIM29, MTRR, KDM4C, TLR4, ICE2, ITK, CYP27C1, TBL1X, LGI2, TBCD, TNNI2, SAMSN1, HSD17B7, RCSD1

Column: 10238_2024_1332_MOESM4_ESM.pdf-1-GTDC1
Genes (63): TNIP3, PLEKHS1, NFYC, RGS22, THEMIS2, FLNC, ALS2CL, CACNA1A, LRRC15, PHOSPHO2, ANXA9, SLC6A1, NRROS, ZNF485, DMBT1, CREB3L3, RTP1, RASAL2, CDHR4, CNTNAP1, KLK11, ASB11, TPRA1, RASGEF1A, PTER, LRRC8C, MYH7B, PSMD6, RHOH, LMOD3, BCL3, TENM3, IRAG1, BCL7A, ZNG1B, YEATS4, C18orf21, PARP6, CSTF2T, TRIM45, UQCRHL, CFAP90, ACTL10, PPARGC1A, CNNM1, TMEM61, TAS2R19, SPHK1, RETN, JAKMIP2, LENG9, DAB2IP, SLC25A14, ESR2, TM2D2, ZNF575, ZNF524, FICD, PHLPP2, RBM43, AMBRA1, RPP25L, ARMCX6

Column: 10238_2024_1332_MOESM4_ESM.pdf-1-ENSG00000121964
Genes (62): RTP1, CACNA1A, RPP25L, PSMD6, C18orf21, TMEM61, ZNF575, FICD, LRRC8C, ZNG1B, CFAP90, ASB11, NRROS, UQCRHL, BCL3, IRAG1, CNTNAP1, RASAL2, CSTF2T, RBM43, TAS2R19, PARP6, FLNC, CDHR4, DAB2IP, PLEKHS1, PHOSPHO2, DMBT1, LRRC15, TENM3, CREB3L3, ALS2CL, YEATS4, RETN, RHOH, TPRA1, SLC25A14, AMBRA1, TNIP3, RASGEF1A, ZNF524, LMOD3, SPHK1, TM2D2, SLC6A1, CNNM1, RGS22, ANXA9, JAKMIP2, ZNF485, THEMIS2, MYH7B, KLK11, NFYC, ESR2, TRIM45, PTER, BCL7A, ARMCX6, LENG9, PHLPP2, PPARGC1A

Column: 10238_2024_1332_MOESM4_ESM.pdf-2-FAM84B; 10238_2024_1332_MOESM4_ESM.pdf-2-ENSG00000168672
Genes (69): CAPN7, HEMK2, ZNF253, SUPV3L1, RBM15, TRMO, ZDHHC23, ZNF627, AKR1C2, RCBTB1, IPO4, SHLD2, TRMT5, SLC35E2B, CRBN, CCNB1IP1, SCX, PARVB, MRI1, RFC2, DBNDD1, RGMB, IGFBP4, PCNA, IDE, DNAL4, BCO2, CAP2, CHST4, ARHGEF17, TEDC2, POLI, ING3, ATRN, PRKAA2, RHOU, ZNF837, SMLR1, FAM111B, EIF4ENIF1, TBPL1, RBM18, CGGBP1, SCLY, SNX33, LIG4, UFM1, BTBD10, EIF5AL1, SLC38A6, ZNF304, UCK2, PLIN4, MFSD6, GALNT11, MRPL10, NUP50, KLF13, PLCD1, WNK2, GALNT18, TUBGCP5, RCC1L, CWF19L1, ZNF529, PCCA, TBC1D8, SOCS5, SPRY4

Column: 10238_2024_1332_MOESM4_ESM.pdf-3-COQ5; 10238_2024_1332_MOESM4_ESM.pdf-3-ENSG00000110871
Genes (75): TGFBRAP1, TMEM184C, ILKAP, CLK4, PPP3CB, ESD, RPL3, ANP32A, QRICH1, DNAH5, ELOVL7, FAM174A, TPRN, TTL, ALG1, MCCC2, DDX51, PYGO1, KIAA1191, SH2B3, SNX10, FOXA2, FBXO31, ECI1, NDUFAF3, TMEM242, VPS26A, PRR7, NCKIPSD, KIAA1586, TMEM14A, F8, CRYZ, NAB2, AASDHPPT, NTPCR, LOXL4, ZNF625, AKR7A2, ZNF407, SIAH1, RIT1, TBC1D5, MYO1D, TSFM, AIFM2, CHCHD1, ABL1, SRBD1, KLHL27, CRTAP, TMTC4, TMCC1, MTX2, SCRN3, BRWD1, TSPAN6, SETD7, EMC6, MCAT, MICU2, CYB561D1, OSGIN2, STIM1, TDG, EXOSC8, ANO10, GATB, MRRF, JAG1, SWAP70, GOLGA3, H2BC5, ZFP30, LRRC20

Column: 10238_2024_1332_MOESM4_ESM.pdf-4-SLC1A7
Genes (71): GTF2F2, GSDME, SMARCAD1, DMTN, THUMPD3, UNC5B, DECR1, GLIS3, MMP24OS, EDA2R, STAM, SNX4, NSUN4, CCDC174, CADM4, HGD, WRNIP1, PAFAH1B1, TMTC3, RILPL1, SEC14L2, WDR91, GNB2, RIDA, IVD, UGDH, STX12, STOM, CRLS1, PTPRS, GMPR2, RPP14, FBXO42, PIAS3, WDR12, ECSIT, CHRNB1, TYW5, TNKS, SMIM29, COQ3, NUDT2, NDUFA7, HHEX, GEN1, PIGK, KLHL5, SEC24A, CDC50B, SETD6, SNRPB2, TAF1B, TM7SF2, MAN2A2, ELOVL5, SDSL, ADO, ZZZ3, PCBD2, POLR2K, SLC35C1, HACD3, ZNRD2, RAB1A, HAGH, NRAS, NDFIP1, NSUN3, UBAP2L, RPSA, RBM4

Column: 10238_2024_1332_MOESM4_ESM.pdf-4-ENSG00000162383
Genes (72): PIGK, DMTN, FBXO42, PIAS3, EDA2R, POLR2K, STAM, UGDH, NSUN4, HACD3, TAF1B, RILPL1, GNB2, SLC35C1, GEN1, WDR12, UNC5B, NSUN3, NDUFA7, ZNRD2, NRAS, RPP14, SMIM29, RBM4, TMTC3, CHRNB1, GMPR2, STOM, IVD, RPSA, SEC24A, CRLS1, SNX4, RIDA, STX12, SETD6, GLIS3, TYW5, KLHL5, ECSIT, UBAP2L, COQ3, MAN2A2, GSDME, MMP24OS, GTF2F2, SDSL, NUDT2, DECR1, HHEX, HAGH, WRNIP1, CDC50B, PAFAH1B1, CCDC174, ELOVL5, CADM4, RAB1A, PTPRS, TNKS, HGD, PCBD2, JPT2, THUMPD3, ZZZ3, NDFIP1, SEC14L2, ADO, SMARCAD1, SNRPB2, WDR91, TM7SF2

Column: 10238_2024_1332_MOESM4_ESM.pdf-5-SECISBP2L; 10238_2024_1332_MOESM4_ESM.pdf-5-ENSG00000138593
Genes (75): DDX56, TSTD1, KEAP1, ETNK2, ZNF766, ELAVL1, MAP4K5, ACLY, TP53, NENF, HNRNPA0, ZNF25, ORC4, PRPF19, AKIRIN2, TMPRSS2, TUBB4B, ATP9A, C19orf12, SNRPD3, SPG11, POLR3H, AFG3L2, FAAH2, NDUFB10, H4C5, GTF3C3, SHMT2, GSK3B, GNPTG, GGA2, SLC1A1, NOL6, TMEM109, BUD31, RBM41, SMYD2, ZNF219, BLVRA, C2orf15, NAGLU, ITGA2, ZFX, SOCS7, PIM3, FAM32A, DNAJC27, RAPH1, FBXO25, ZNF678, SPOPL, PTGFRN, RPL17, RNF169, AKR1B10, METTL2B, THEM4, HCFC1, PLEKHA3, PPP6R3, ATF1, CCNG1, COG5, EEIG1, ATG2B, SLC15A1, PNP, PGGT1B, C18orf32, MRPL24, DMXL1, DNMBP, METTL15, NOL4L, PAK2

Column: 10238_2024_1332_MOESM4_ESM.pdf-6-PPP4R2; 10238_2024_1332_MOESM4_ESM.pdf-6-ENSG00000163605
Genes (74): DLD, PFKFB3, ZNHIT2, TRMT10C, SNRPE, GORASP2, MAGED2, STXBP3, MRPS18C, URI1, CCDC90B, IPO8, COA4, CARS2, EPN2, PRKAB2, ZBTB10, ATP5F1C, RECQL, TXNDC17, EXOSC6, HNRNPUL2, HDIP1, PMF1, RNF208, MXD4, ITPR3, RNPS1, LMNTD2, ZDHHC7, COPS5, RSAD1, CD101, NRDC, BAG5, JADE1, ZNF317, HSD17B8, RRP8, RPL29, TRAPPC9, NCOA3, EIF2S2, TOMM70, CMTM8, ACAA1, ETS2, XPO7, SNX5, TMEM59, PRKCE, PHF20, TSN, PEX13, NUDC, IDH1, NKRF, FASTKD2, NDUFV2, HNMT, STAU2, ATP6V1A, DAG1, RAD50, EAPP, MTIF3, ZNF559, UQCRQ, NINJ1, C19orf53, CDH1, YBX1, YY1AP1, HOOK1

Column: 10238_2024_1332_MOESM4_ESM.pdf-7-TMEM8A
Genes (73): POLR1D, UXS1, INTS7, TMEM204, ALDH3A2, MRPL43, B4GALT4, HTRA2, NIPSNAP2, EGLN2, TTPA, THUMPD1, FOSL2, VEZF1, SNX6, NCOA4, LMOD1, PSMB1, CFAP97, ZNF3, CYLD, NCBP2AS2, CCDC25, TDP2, FAM8A1, ANGEL2, MLH3, MYLK, RPS3A, PRDX6, PCDHGA10, CHERP, SPPL2B, SPIN1, IGFBP3, BCL9, ADCY9, UBQLN1, CYP4V2, TTC38, TRABD, AADAC, MARVELD1, WDR76, ICAM1, ATIC, MIB1, RIPOR1, HNF4A, GSTO1, GFM1, CHP1, GJB1, ALKBH5, PPP1R18, TMEM9, FLT1, KIAA0753, PYROXD1, LRRC42, PLLP, RAB8A, MARVELD2, PYGO2, TMEM263, ZUP1, PDE9A, CNN3, NUP88, CSAD, TANC1, GNG12, HIPK1

Column: 10238_2024_1332_MOESM4_ESM.pdf-7-ENSG00000129925
Genes (74): TMEM263, FOSL2, TDP2, ZNF3, NCOA4, NCBP2AS2, PYGO2, AADAC, SPIN1, ADCY9, MYLK, VEZF1, RAB8A, PLLP, FAM8A1, CHP1, UBQLN1, HTRA2, LRRC42, UXS1, IGFBP3, ALDH3A2, TRABD, PDE9A, HNF4A, NUP88, PSMB1, MLH3, B4GALT4, TMEM204, PPP1R18, ATIC, THUMPD1, LMOD1, MARVELD1, TMEM9, GNG12, RIPOR1, INTS7, ANGEL2, PCDHGA10, KIAA0753, POLR1D, EGLN2, TTPA, BCL9, TTC38, WDR76, MRPL43, MIB1, NIPSNAP2, ICAM1, CYLD, GSTO1, CYP4V2, CCDC25, MARVELD2, CSAD, H2BC8, CNN3, ALKBH5, HIPK1, SNX6, CHERP, RPS3A, PYROXD1, ZUP1, GFM1, FLT1, TANC1, CFAP97, PRDX6, GJB1, SPPL2B

Column: 10238_2024_1332_MOESM4_ESM.pdf-8-RBMXL1
Genes (75): CLK1, UBE2V2, ECHDC1, NDUFAB1, SAP18, VPS4A, SLC35F6, KDM3A, CCDC125, ETFB, MLYCD, FAM161B, RNF145, SOCS6, BAG3, SGCB, SENP3, TMEM177, MIX23, RFFL, ELMO3, SEMA5B, FKBP4, NBR1, FBXO11, FBXO17, TMC4, PIGF, CBR1, PLXNB1, PSMF1, PDHA1, SLIRP, SYNJ2BP, MMADHC, RABL2A, CSNK1D, PPP1CB, ADI1, CERS6, FRK, ZBTB33, GPR108, SP3, CAVIN3, GOT2, WASL, GPR137B, NAA50, ARID1A, CCL3, RALB, RNF181, ASXL2, ZBTB4, SNAP25, CNOT1, COPS9, P4HTM, CYB561, LYPLA2, TPP2, MINDY2, FGFR2, AP1G1, AARS1, STX3, SHMT1, FH, BRK1, HIBCH, SH3BGRL, CS, UPF1, PDLIM1

Column: 10238_2024_1332_MOESM4_ESM.pdf-8-ENSG00000213516
Genes (76): COPS9, SOCS6, FGFR2, SLC35F6, SEMA5B, MMADHC, STX3, KDM3A, RFFL, SHMT1, ECHDC1, FKBP4, PSMF1, TMC4, GOT2, VPS4A, SYNJ2BP, P4HTM, CERS6, RNF145, SAP18, NBR1, AARS1, FH, SLIRP, PDLIM1, CCL3, ELMO3, SP3, PDHA1, FAM161B, GPR108, FBXO11, HIBCH, ETFB, CYB561, LYPLA2, ASXL2, NAA50, SH3BGRL, CAVIN3, TPP2, CLK1, MLYCD, MIX23, PIGF, ARID1A, TMEM177, CNOT1, NBPF19, WASL, RNF181, GPR137B, BRK1, PLXNB1, ZBTB33, CCDC125, FBXO17, AP1G1, FRK, NDUFAB1, CSNK1D, ZBTB4, PPP1CB, RALB, SENP3, SGCB, ADI1, UBE2V2, MINDY2, UPF1, CBR1, SNAP25, BAG3, CS, RABL2A

Column: 10238_2024_1332_MOESM4_ESM.pdf-9-ARMC1
Genes (74): BLOC1S1, SLC27A5, MED6, TMT1B, GCN1, PTEN, SERPINA5, HOOK2, MAP3K1, NR2F6, ATP6AP1, TANC2, ZNF581, INTS13, NUCB2, CPSF6, NDUFAF8, DCTPP1, SNRNP48, ACOX1, CDIPT, HAUS6, RTL8A, CNIH4, SLC39A6, MAPK6, CDYL2, PPM1B, RNF10, FZR1, FKBP5, TET2, SCOC, RAP2C, TMEM126B, MAL2, LBR, CNOT11, EIF4EBP3, ACAD9, SMAD4, CHMP4C, ZNF189, ZER1, LRP6, P3H2, GLO1, BCAR1, ASAP2, NMD3, YES1, PARG, STX6, ATG9A, NPTN, ARHGAP32, SACK1H, UBAC2, RIOK1, ERI2, MRPL55, TKFC, CHKB, SMAD2, TSNAX, SH3BP5L, LRCH3, UTP25, GPALPP1, RBBP5, GAS2L1, CARD10, RAMAC, ATP6V1E2

Column: 10238_2024_1332_MOESM4_ESM.pdf-9-ENSG00000104442
Genes (75): P3H2, YES1, ZNF189, STX6, GAS2L1, CDIPT, ATP6V1E2, ZNF581, ASAP2, PTEN, HAUS6, RBBP5, MED6, MAL2, ERI2, CDYL2, NPTN, SH3BP5L, SLC39A6, NUCB2, BCAR1, FZR1, SMAD2, RAP2C, DCTPP1, HOOK2, ACOX1, TMEM126B, UBAC2, MRPL55, EIF4EBP3, LRCH3, CNIH4, UTP25, SMAD4, CHKB, GPALPP1, GCN1, CNOT11, SLC27A5, RIOK1, SERPINA5, FKBP5, SCOC, ATP6AP1, TKFC, ARHGAP32, LBR, CPSF6, TSNAX, CHMP4C, TMT1B, BLOC1S1, RAMAC, NR2F6, GLO1, MAP3K21, RTL8A, NMD3, MAP3K1, SNRNP48, ACAD9, INTS13, MAPK6, RNF10, LRP6, PARG, TANC2, ZER1, TET2, CARD10, ATG9A, PPM1B, SACK1H, NDUFAF8

Column: 10238_2024_1332_MOESM4_ESM.pdf-10-CACFD1; 10238_2024_1332_MOESM4_ESM.pdf-10-ENSG00000160325
Genes (74): ZBED6, ZXDB, IDI1, CYP4F11, CLDN12, POLDIP2, EFHD2, PFKP, DAPK3, EIF2AK1, MFAP1, PSMB5, CETN2, UXT, C1orf115, ING5, DEDD, BOK, PPP4R1, COA5, PSEN2, PCYOX1, SENP5, LPCAT1, CUL3, ATOX1, HADH, BPHL, KIF3A, TMEM176B, FOXM1, NVL, CARMIL1, GATM, ZNF43, TMEM74B, ATXN1L, FLVCR1, COQ8A, FAM168B, GUCY1A2, BCOR, DCAKD, TBC1D15, SLC25A5, PGRMC1, NMT2, ATP2C1, FXYD5, PPP2CA, ABHD2, PLS1, FAM161A, QTRT2, IPO5, COPZ1, ACSS3, LANCL2, TIMM23, KCNK1, MIGA2, PCBD1, YWHAG, YIPF2, POLR2I, MRPS35, ETV4, DCUN1D1, MCRIP2, TESMIN, ZNF37A, ARLN, DNPEP, ALG10B

Column: 10238_2024_1332_MOESM4_ESM.pdf-11-DGCR8; 10238_2024_1332_MOESM4_ESM.pdf-11-ENSG00000128191
Genes (72): SYBU, ATOSB, FCN3, ARHGEF5, INO80B, AKR1A1, MST1, NPM2, ARL6IP6, NADK2, PAAF1, IFT172, TMEM44, RANBP10, FNDC4, CEP295, PAFAH2, PRELID2, ZNF785, ZNF593, DENND11, IRX3, BEND3, EPB41L5, MPND, TSPAN15, NOXA1, RPH3AL, GPRIN1, DNM1L, SNAP23, SELENBP1, POMP, SLC35H1, C6orf141, ZNF136, UGT2B15, FBXL4, ANKHD1, CCER2, TMEM92, E2F6, SRP9, STK16, TMEM185B, RAB3GAP1, MAP1LC3A, SLC39A9, SNX20, TLE1, MAB21L4, CCDC71, DPY19L3, GSPT2, SMS, MYH14, USP49, HACL2, ACD, S100A16, H2AC6, C12orf75, PTPN3, NUDT5, PPTC7, ARSL, FTCD, EPHX1, RILP, TOR4A, MICOS13, LGR4

Column: 10238_2024_1332_MOESM4_ESM.pdf-12-AC099518_2; 10238_2024_1332_MOESM4_ESM.pdf-12-ENSG00000261357
Genes (66): UBR7, WWOX, AKAP6, COX6A1, ZNF875, JAKMIP2, TAF1A, TOP3A, TENM3, MRFAP1, CBLC, ZNF714, MECR, SIRT1, LRRC15, IGFBP1, ZCCHC8, NEK8, MINDY3, TGFBR1, FAM199X, MAGI1, BKGD, PROSER2, PRAG1, GPRC5A, NCKAP1L, UNC13D, ZNF865, LRATD1, IQCK, HOXA10, DAZAP2, TRMT13, KCNK3, MICAL3, IRX2, NTAN1, ATF2, ADCY4, PPP2R5B, TMEM258, SFXN4, RAB3D, TM7SF3, GLI3, HEATR3, RNF7, ZMYND15, TACC2, TUBE1, NCOA2, FANCD2, ZC3H3, AMY2B, SCRIB, TMEM106B, KLHL29, NDUFAF1, AHDC1, FADS1, RGMA, SLC25A46, TSPAN1, MED29, ZNF256

Column: 10238_2024_1332_MOESM4_ESM.pdf-13-RIMS2; 10238_2024_1332_MOESM4_ESM.pdf-13-ENSG00000176406
Genes (60): NGFR, TAS2R19, CSF2RB, TAF9B, NOS1, PPP1R1C, SH3BGR, RTN4RL1, DEFB118, NHEJ1, APOBEC3H, VILL, KLLN, PPM1J, RBAK, KRT86, TMEM132E, GCLC, SLC6A20, GALNT18, CDK5R1, PLEKHS1, NAP1L2, SPRY4, MAEL, POU2F3, VSIG8, CCDC190, CSTA, ACTL10, CTCFL, AMOTL1, DEFB1, SLC4A8, COQ10A, SCIN, MUC16, MORN3, PCDHGA7, BTBD1, ZNF175, E2F7, GABRB1, H3C6, SLC35G3, DPP6, ZNF253, KLHL12, BATF3, EML5, INTS12, UQCRHL, PARVB, DLGAP1, HEMK2, SHC4, TEDC2, SHANK2, SYNGR1, CDC42EP5

Column: 10238_2024_1332_MOESM4_ESM.pdf-14-NABP1
Genes (64): KLF13, NEO1, RAB23, RHOU, NUAK2, USP32, HACD4, PHOSPHO2, DRAM1, PNMA8A, SREBF2, HCFC2, MRPL10, CREB5, SUPV3L1, PREX2, CHST4, OXSM, SNAI3, RFX7, MORF4L1, GJA4, GEMIN4, MDP1, NOB1, ANTKMT, RMND5A, METRN, MIF4GD, CCND2, TGFBR3, COA1, MAP2K1, THBD, ZNF92, AIFM2, PHC3, RGL1, TRMO, GALNT11, EVC2, PRKAA2, SNX33, RPUSD3, ISG20, PTAR1, HEXIM2, POC1A, CSTF2T, PAK6, TRAPPC4, TMEM38B, TNFRSF10B, ARHGEF17, MDFIC, RBM12B, DNAL4, TMEM42, TMEM129, PLCB1, ZNF837, MTX2, HYLS1, NUP50

Column: 10238_2024_1332_MOESM4_ESM.pdf-14-ENSG00000173559
Genes (63): MIF4GD, CCND2, NOB1, SREBF2, HEXIM2, GEMIN4, NEO1, MTX2, ZNF92, DNAL4, METRN, RBM12B, ZNF837, RPUSD3, ISG20, RGL1, CSTF2T, POC1A, TGFBR3, GJA4, RMND5A, PREX2, PRKAA2, ANTKMT, COA1, MRPL10, SUPV3L1, RHOU, MORF4L1, TMEM129, MDFIC, RAB23, EVC2, MDP1, SNX33, ARHGEF17, OXSM, MAP2K1, PTAR1, PNMA8A, CREB5, TMEM42, TMEM38B, TRAPPC4, SNAI3, NUAK2, KLF13, USP32, NUP50, PHC3, TNFRSF10B, AIFM2, RFX7, TRMO, HYLS1, PHOSPHO2, CHST4, PLCB1, THBD, HACD4, DRAM1, HCFC2, GALNT11

Column: 10238_2024_1332_MOESM4_ESM.pdf-15-SVBP; 10238_2024_1332_MOESM4_ESM.pdf-15-ENSG00000177868
Genes (73): HBP1, PANK3, ECI1, RBM4, FBXO28, ZSCAN23, PRDX3, NDUFAF3, CPTP, FAM174A, NID2, SCTR, GZMK, ANP32A, KRABD3, TRAFD1, SSC5D, PLD1, FIP1L1, EPHX3, SEC61B, GPN3, TSC22D3, RPUSD2, CBX2, MRM3, LCORL, TDG, PPP1R14A, KIAA1586, VTCN1, HEG1, KLF7, ZNF823, ITGBL1, SDF2, LRRC47, FAM50B, ZNF449, SETD7, ZNF625, HIPK3, LOXL4, SURF4, NTPCR, KIAA1191, CD8B, KRT10, WBP1, AGPS, TNFSF14, SMDT1, MYO1D, TMEM121, PPAN, TIPE3, ITFG1, ATP5PD, ADAMTS16, ZKSCAN4, NIPSNAP1, AMIGO1, MOSPD3, SNU13, JAG1, NDUFB9, GMEB2, HAAO, RAP2A, TCAF2, ZNF90, MRNIP, C1GALT1C1

Column: 10238_2024_1332_MOESM4_ESM.pdf-16-UPRT
Genes (74): CHMP5, MON2, FOXJ3, TEX9, TMTC3, NSUN6, OSTC, FECH, ANKRD54, TRIB3, PITPNB, CHRNB1, SNRPB2, SMG7, UGDH, SNRK, SESN2, PXDC1, XBP1, RIDA, RAB1A, PAFAH1B1, IFNAR1, SRPRB, GLIS3, HIKESHI, NUDT2, UNC5B, AJUBA, NDUFA7, SCAMP1, SEC24A, ATG4C, RANGRF, SCNM1, SPG21, REPIN1, ARPC5, KCMF1, ANO8, DOK1, CENPP, GUCY1A1, ASTN2, IVD, PCBD2, CCR2, ATAD1, OSCP1, TMEM127, PPP2R2C, UBE2J1, F2R, IL1RAP, CIMAP1B, COXFA4, C19orf38, SZRD1, ADPRS, C5orf24, GNB2, TBC1D2, GOLPH3, RPL39L, NRAS, RPSA, NDUFC2, HACD3, ITGB2, HGD, CUL4A, SMARCAD1, SHISA9, WASF3

Column: 10238_2024_1332_MOESM4_ESM.pdf-16-ENSG00000094841
Genes (73): PXDC1, FECH, HACD3, AJUBA, SCAMP1, GNB2, SNRK, SPG21, C19orf38, ITGB2, TBC1D2, GUCY1A1, COXFA4, IVD, RAB1A, PITPNB, UGDH, GLIS3, RANGRF, SNRPB2, RPL39L, C5orf24, UNC5B, NSUN6, CHMP5, CUL4A, TMTC3, UBE2J1, GOLPH3, PPP2R2C, ASTN2, CHRNB1, CCR2, HIKESHI, ATAD1, WASF3, CENPP, FOXJ3, TRIB3, ADPRS, DOK1, SHISA9, PAFAH1B1, TEX9, RPSA, ANO8, SESN2, NRAS, ATG4C, NUDT2, ARPC5, PCBD2, HGD, SMG7, SZRD1, MON2, NDUFC2, IFNAR1, ANKRD54, KCMF1, TMEM127, CIMAP1B, REPIN1, IL1RAP, NDUFA7, SRPRB, RIDA, XBP1, SEC24A, SMARCAD1, OSCP1, OSTC, F2R

Column: 10238_2024_1332_MOESM4_ESM.pdf-17-TINF2
Genes (73): ADNP, BCL2, GNL2, EDA2R, CFI, SPOPL, MRPL34, SHB, RRP1B, ELAVL1, LDLRAD3, ACLY, AKR1B10, TMEM109, MRO, ADO, RFNG, PRPF19, IFNGR1, LYPLA1, METTL13, VIRMA, DHX9, OSBPL8, FAAH2, TXNDC11, PSMD13, ZNF598, SELENOI, ETF1, TMEM9B, CLYBL, AFG3L2, SNRPD1, GAMT, RABEP1, TUSC1, METTL2B, C18orf32, PGCKA1, FIBIN, ICE1, RPL17, INPP5E, BAX, SNRPD3, LPGAT1, FBXW2, RPE, AGL, PLK2, CBX4, RPS7, GSK3B, FBH1, NDFIP1, PPP2CB, VPS33B, TSTD1, TMEM140, CREG1, ZNF768, LTN1, LNPEP, CAMSAP2, H4C5, NAA25, RPS6KC1, ZNF839, NOL6, CDKN2AIP, PARL, GLT8D1

Column: 10238_2024_1332_MOESM4_ESM.pdf-17-ENSG00000092330
Genes (74): MRPL34, LPGAT1, RFNG, RPL17, LDLRAD3, FBH1, EDA2R, CAMSAP2, TMEM9B, METTL2B, CDKN2AIP, AKR1B10, ZNF839, PARL, INPP5E, CLYBL, LNPEP, ACLY, BCL2, LTN1, AGL, ICE1, FAAH2, CREG1, AFG3L2, OSBPL8, NDFIP1, MRO, DHX9, VIRMA, FBXW2, NOL6, METTL13, RPS6KC1, PLK2, SNRPD3, RPS7, ETF1, C18orf32, FIBIN, GSK3B, ZNF598, RABEP1, TSTD1, IFNGR1, TXNDC11, PRPF19, GLT8D1, PPP2CB, SNRPD1, SELENOI, RPE, ELAVL1, H4C5, GAMT, NAA25, VPS33B, SHB, TMEM109, GNL2, CFI, ZNF768, NAA80, RRP1B, LYPLA1, SPOPL, TMEM140, PGCKA1, PSMD13, ADNP, BAX, CBX4, ADO, TUSC1

Column: 10238_2024_1332_MOESM4_ESM.pdf-18-SLC30A9; 10238_2024_1332_MOESM4_ESM.pdf-18-ENSG00000014824
Genes (73): TXNDC17, IGSF8, CLSTN2, ILF2, EPN2, MED27, BICD2, CKB, OTUD5, NUDC, MTF1, TMA16, KLHL9, PCNP, URI1, ASCC1, TMEM230, AIP, PUM2, DENR, ULK1, COX14, TMEM59, MBNL3, KCNJ11, ACMSD, CHMP2A, RBBP8, MRPS18C, USP1, GNPTG, CSNK1G3, GSK3A, TMEM11, SNRPC, EPS15, PSMB2, ATP5F1C, ATMIN, WWC1, DSE, CDK4, RASSF8, ZDHHC7, C19orf53, FZD5, KLHDC3, KLHL8, RAD54B, CAPRIN1, TIGD1, CX3CR1, TAF1, PON1, FHOD1, HKDC1, RRP15, MRPL11, SNRNP27, DIABLO, ANAPC11, MRPL24, EIF1AX, SIRPA, PIKFYVE, XPO7, LRRC58, HOOK1, MMP2, BMS1, TOP2B, CLPTM1L, SH3YL1

Column: 10238_2024_1332_MOESM4_ESM.pdf-19-LRRC49; 10238_2024_1332_MOESM4_ESM.pdf-19-ENSG00000137821
Genes (73): HOMER3, PARP6, ZNF772, NDUFB8, PAK4, KIF16B, GAPVD1, EXOSC6, CTDNEP1, ACAA1, RAB2B, IDH1, WDR31, PIP4K2A, LARP4, MSRB3, MIB1, CFTR, YPEL5, PFKFB3, STK33, MRPS21, STRBP, CCSER2, NECAP2, MBD2, CWC22, PYGO2, STK24, MAGOHB, TMEM14B, NT5C3B, CEP70, NFX1, ASCC2, ASF1A, HNF4A, UBE2B, PPP1R8, FAM8A1, SFXN1, UCHL5, SNRPN, FASTKD2, ST14, GNE, CDH24, RANBP2, ARPP19, RALGAPB, RAB29, ABI1, VDAC1, USP3, TOMM70, TSPAN12, TOR1AIP1, PTGDR, FBXO7, SLC22A17, FNIP1, TCTN2, MYDGF, HNMT, UBE2Q1, ZBTB10, POLR2G, PHC2, CNN3, TTC38, ARB2A, AHCTF1, SEPHS1

Column: 10238_2024_1332_MOESM4_ESM.pdf-20-ACTR1B; 10238_2024_1332_MOESM4_ESM.pdf-20-ENSG00000115073
Genes (75): TBC1D2B, IDH2, PLIN2, TMEM106C, PSMF1, TEX2, KANK3, RGN, RNF181, PIK3CA, LAD1, SNAP25, FRG1, NDUFAB1, TJP1, HTRA2, PLSCR1, ASXL2, UBQLN1, RCOR3, AP3S1, FH, AAMP, COA6, ALKBH5, ATL3, MMP7, TRADD, NIPSNAP2, CBR1, PSMB4, MRPL43, RABL2A, LRRC42, EBNA1BP2, SLC37A4, COPS2, IFFO1, TPP2, TMEM62, TRIM26, IFT46, FBXL5, VEZF1, TMEM245, NOP10, IER3IP1, DUSP22, C11orf68, ERLN, SLC35F6, EIF3H, ZNF280D, SLC25A36, LRRC41, FKBP3, STARD7, TSLIG3B, BORCS7, AEN, ATP11C, TMEM248, DGUOK, CDC42, SF3A1, RAB8A, CCDC43, CENPC, ATP6V1E1, ESYT1, FCGR3A, G3BP2, VTI1B, BUB3, ACP5

Column: 10238_2024_1332_MOESM4_ESM.pdf-21-CSNK1D; 10238_2024_1332_MOESM4_ESM.pdf-21-ENSG00000141551
Genes (72): NT5C, SEMA5B, DNAJC13, EMC4, PPP2R1A, THAP11, SRPRA, THOC7, GNPDA1, NBR1, UPF1, EIF3M, TCTN1, HDHD2, COMMD4, EIF4EBP2, SEL1L3, COX7B, DCAF8, SYNJ2BP, TEFM, ERP44, TRPM7, TRIAP1, TMEM150A, ADI1, DDX19B, SECISBP2, GLDC, ETFA, USF3, VAPB, PLEKHO1, SLC12A6, MRPL3, APLF, ASGR1, SGPL1, PCNT, SMAD4, MZT2A, APPL1, ARMC1, ZSWIM8, CPPED1, YES1, RYK, NUCB2, CLK1, AQR, NAA50, ZBTB33, PPP1CB, PABIR2, CPEB2, ZNF770, LYPLA2, PNPLA7, FAM234A, EIF2A, MRPS15, PMFBP1, AGA, ASPN, MIX23, MRPL41, SOS1, AMFR, PSMB9, IRAK1, PDE8A, CASP8AP2

Column: 10238_2024_1332_MOESM4_ESM.pdf-22-KANSL3
Genes (74): LBR, PTEN, SPSB1, CPSF6, ERH, TLR1, DPCD, HMGN1, PNPLA2, AATF, MYRIP, ALG3, GLO1, CDYL2, MYG1, MRPL55, MTLN, CAMSAP1, ABHD5, EIF2AK1, LARP1B, CCDC7, NDUFB5, SUCLG2, C14orf93, SYS1, CMPK1, NDUFS1, TMEM107, ERI2, MIMS2, DCTPP1, SMC2, KCNJ5, ACBD5, PBX1, RPL26L1, RFTN1, NDUFAF8, DEGS1, ZC3H6, NPTN, SLC27A5, CBLN3, WSB2, CEP104, MAL2, SLC25A5, F7, ZNF747, HINT2, CD58, GNS, SELENOH, ZNF467, ARHGEF10L, SMAP1, IDH3G, PPM1B, PCYOX1, TKFC, GAS2L1, ZNF232, RTF2, PER1, LAMTOR4, ZNF506, SMAD2, QTRT2, PPP2CA, PCYOX1L, NDUFA1, ATG9A, TVP23B

Column: 10238_2024_1332_MOESM4_ESM.pdf-22-ENSG00000114982
Genes (75): PTEN, ERI2, HMGN1, KCNJ5, LARP1B, NPTN, LAMTOR4, DEGS1, PER1, PPM1B, MAP3K21, SPSB1, SMAP1, PCYOX1, F7, MRPL55, MYG1, NDUFAF8, IDH3G, PBX1, CEP104, ACBD5, CMPK1, SELENOH, GNS, LBR, SMAD2, NDUFS1, SYS1, HINT2, ZNF467, GAS2L1, TKFC, PNPLA2, TMEM107, ZNF747, PPP2CA, MTLN, MYRIP, CCDC7, ABHD5, SLC27A5, ALG3, MAL2, TLR1, TVP23B, QTRT2, EIF2AK1, NDUFB5, SMC2, CDYL2, SUCLG2, RPL26L1, DCTPP1, DPCD, MIMS2, C14orf93, ARHGEF10L, WSB2, ZNF232, ERH, AATF, CAMSAP1, ZNF506, ATG9A, CPSF6, NDUFA1, PCYOX1L, CD58, RTF2, GLO1, RFTN1, CBLN3, SLC25A5, ZC3H6

Column: 10238_2024_1332_MOESM4_ESM.pdf-23-IDI1; 10238_2024_1332_MOESM4_ESM.pdf-23-ENSG00000067064
Genes (72): PPP2R2D, SPPL2A, SQOR, NPTX1, UXT, ZNF33A, MARCHF7, EIF4E3, TXNDC16, ARF4, RNF126, ADORA1, ATXN7L3B, WARS1, NIPSNAP3A, ZYG11B, PRXL2C, YIPF2, DRG2, CCL17, FMNL1, ZNF22, TLE1, FBXL13, F12, RNASEH1, ALG10B, REEP6, SLC35F3, ZSCAN29, DEPDC7, ATP2C1, ZNF641, WDR26, PDCD5, POLDIP2, TEF, GID8, MRPL51, HTATSF1, ACADL, ACAP1, POMP, PSMB5, SMURF1, GIMAP8, VMA21, LAT2, RASEF, RNF7, TIMM23, PGM3, PCK2, OCIAD2, GAR1, GLOD4, TRAPPC6B, DEDD, HNRNPR, ITPK1, TGFB1I1, ITGAX, UFL1, SMAGP, DNPH1, ANO7, DRICH1, NUP155, SWI5, SMTN, ADIPOR2, RPN1

Column: 10238_2024_1332_MOESM4_ESM.pdf-24-NDRG3; 10238_2024_1332_MOESM4_ESM.pdf-24-ENSG00000101079
Genes (65): CCT2, CRTAC1, PDZK1IP1, TMEM185B, RDH12, CNIH3, ZNF2, PTGER1, MOCS3, MSANTD4, FRMD3, S100A4, RREB1, TPD52, GPRIN1, NSMCE3, SECTM1, TOR4A, SLC25A47, F11R, SLC22A7, PTHLH, LMBRD1, CAMK1G, C12orf75, COLEC10, HRCT1, ATOSB, LAMP5, DTWD2, PGK1, C14orf132, MPND, NPM2, ZNF10, DNAJC22, MAPK14, FRAT1, MOB3A, CCL20, CPSF2, RNF14, SYT13, H2BC15, ZNF805, DNM1L, BEND3, SRP9, FGFR4, TCP1, LIMS1, ZNF441, IPCEF1, METTL23, MOCS1, UFSP1, UEVLD, C6orf141, PIN1, IMPACT, C1orf210, HIF1AN, ZNF699, DHRSX, COL10A1

Column: 10238_2024_1332_MOESM5_ESM.pdf-0-GENE_NAME
Genes (68): PRKCD, ENAH, ADAMTS6, CCDC88C, KIAA1217, DDX60L, ATXN7, TRAK1, NOTCH4, DNAJC7, ITGA2, GPD2, MINK1, BRD1, MBOAT2, NAPB, ADGRF5, RNF34, ADAM28, B3GALT5, B3GNT5, ETNK1, ZBTB41, ERAP2, DENND4C, ATM, ITGA6, SRSF10, CCP110, PGM2L1, ACVR2A, RNF145, STXBP5, CDYL, DNAJA4, ALG13, ADCY1, LPCAT1, GREM1, NPEPPS, FBXO34, VPS36, MAP3K3, ZDHHC3, AAK1, RLIM, GOLGA8A, AFAP1, GNB4, HOXB4, TANC2, MTMR9, TULP4, HLTF, DHX57, ZBTB43, ITGA3, SIRT1, DNAL1, C1orf52, VHL, RIMKLB, TRIM2, YWHAG, LATS1, RASSF1, ESR1, ZNF44

Column: 10238_2024_1332_MOESM5_ESM.pdf-1-ZEB2
Genes (76): ITGB8, GNAQ, RAP1B, ZFP62, CUL5, OSBPL3, PDCD4, CEP97, TRNP1, PURB, PARP11, CLASP1, CHD7, PTPN4, FSD1L, KIF3B, PTPDC1, ANKFY1, CNOT2, INPP4A, CARD11, CRIM1, UBP1, TTF1, ARHGEF7, XRN1, SOAT1, ARNT2, ZC3HAV1, TGFBI, ZNF562, ENTPD6, PSPC1, CD46, PTPRE, ATP8B2, JARID2, FOXK1, SESN3, AVL9, CEP120, CREB1, DMXL2, PHF2, ZNF664, TMEM87B, ENDOD1, CDC5L, DGKH, SLAIN2, PPIP5K2, PLXNC1, DIP2C, PAXBP1, COL16A1, MSI2, ANKRD44, FAM135A, MORC3, KRAS, ACER3, SLC24A3, LCOR, DCBLD2, DOCK7, CCNDBP1, GRK6, ERO1A, ZNF217, MAEA, C2CD5, SIPA1L2, PUM1, DIDO1, GPR88, SPOCK1

Column: 10238_2024_1332_MOESM5_ESM.pdf-2-ANKRD52
Genes (76): ATP2B2, RAI1, TGFBR1, ARFGEF3, LRBA, SPRING1, SLC25A24, RAB3GAP1, FMNL2, PABIR2, TET2, MEF2A, CREBZF, AGFG1, MTF2, PPFIA1, JADE2, CCDC6, INO80D, VPS13B, ARL2BP, ATXN1, MCC, C2orf69, SPAG1, CLOCK, MAPK1IP1L, MFAP3L, PAM, IFT57, ANKRD50, NPAT, WDR82, KIF1B, ADRA1A, GPX8, PAN3, GSE1, ZNF83, ZNF121, ACAP2, ZDHHC17, CRYBG3, DIP2B, LMBRD2, CEP83, RANGAP1, TNIK, SRGAP1, EPC2, KIF3A, FRYL, CDS1, AP1S3, ATXN3, USP33, VPS41, PDCD6IP, IPO7, KLF15, MAP1A, GFPT1, RBBP7, SORD, CD2AP, CHMP2B, G2E3, BCL9, RIN2, ZNF544, GLIS3, NR2C2, STIM2, PDPK1, NFAT5, SEPTIN8

Column: 10238_2024_1332_MOESM5_ESM.pdf-3-CD302
Genes (76): NAB1, LTBP2, POU2F1, PPP1R12B, MGA, EIF2AK1, SRGAP2, ETV6, CDC42BPA, OSBPL8, AFTPH, SNX5, CAMTA2, RLF, CAND1, TMEM165, AKT3, LUZP1, RNF169, FAM13B, RNMT, SPIRE1, GOLGA8B, HIPK1, GIGYF1, REST, LEMD3, PIK3C2A, GPATCH2L, PDE5A, KPNA4, AFF1, SLC35E1, QSER1, CAPRIN1, KLF7, RALA, IGF2BP2, USP46, ARF3, ARL5A, BIRC6, TIA1, MYO1E, CREBRF, OSBPL2, PLEKHJ1, G3BP2, PPP2R3A, PEAK1, IPO8, NACC2, DSE, GTSE1, KATNBL1, SSB, NOTCH2, IFT81, PRDX3, TNS1, STRN, SIN3B, CTTNBP2NL, TMEM131, PIAS1, CCNK, PAK4, CTDSPL, NAALADL2, NAA15, F2R, RALGAPB, CBLB, PTBP3, CPSF6, CDKL5

Column: 10238_2024_1332_MOESM5_ESM.pdf-4-XPO7
Genes (52): TNPO1, CTNNA1, EEIG1, AGO4, SBNO1, RAB3IP, GDI1, INO80, DYNC2H1, PTBP2, CAMSAP2, GLS, TBL1XR1, NBEA, SRPK2, SLC25A36, SECISBP2, DNAJC21, ZC3H6, ZNF655, DNAJC13, CAPRIN2, TMF1, ZBTB4, MAP1B, MMP14, ZNF704, MFSD6, PPP1R9A, PHTF2, RASSF8, ETS1, PAFAH1B2, DNAJC5, ILF3, YWHAZ, SMC6, TMEM87A, BRWD1, YLPM1, MECP2, ZMYND11, KLHL42, MAPK1, PCNP, TGFBRAP1, GPBP1, ZNF326, ANTXR1, PPP2R5E, CDC73, ZNF37A

Column: 10238_2024_1332_MOESM7_ESM.pdf-0-Unnamed_1
Genes (8): TGFBI, PAM, CD302, PRDX3, ETS1, SORD, ERO1A, KLF7

Column: 10238_2024_1332_MOESM7_ESM.pdf-1-Unnamed_1
Genes (10): SSB, SORD, PRDX3, ESR1, GLS, RIMKLB, PDPK1, ERO1A, SECISBP2, NR2C2
